Paper: PMC13399115
Source: Rummagene, which extracts columns of genes from supplementary tables. Genes are given as human symbols even where the study used another organism, and not in the table's order.

Column: MOL2-9999-0-s001.docx-1-Gene; MOL2-20-2280-s001.docx-1-Gene
Genes (5): AIM2, HOXB3, MAPT, SKAP1, STAB1
